Paper: PMC11099335
Gene lists read by software from the paper's tables and supplementary files (Rummagene). Names were converted to human gene symbols, whatever the organism studied; row order is not kept.

Column: mmc1.pdf-0-Name
Genes (15): ALCAM, CCL11, CXCL10, FGF2, HGF, IDO1, IGFBP3, IGFBP6, IL6, MEGF9, PDGFA, SDF2, STC1, TIMP2, VEGFA
